Paper: PMC9072243
Gene lists read by software from the paper's tables and supplementary files (Rummagene). Names were converted to human gene symbols, whatever the organism studied; row order is not kept.

Column: mmc1.docx-0-Gene
Caption: Multimedia component 1
Genes (6): GAPDH, MAX, MYC, PDCD6IP, SQSTM1, TRIB3

Column: mmc1.docx-1-GeneID
Caption: Multimedia component 1
Genes (34): ADM2, ASNS, ATF4, BTN3A1, CAMLG, CD274, CEBPG, CHAC1, EFNA4, FAM107B, FHL2, GIPR, GLIS3, HSPG2, IFRD1, IRX3, KDSR, KLF9, LIMA1, MTHFD2, OLFM1, PHLDB2, PSAT1, SEMA3C, SESN2, SLC1A4, SLC39A14, SOWAHC, SPIRE1, STC2, TARS1, TUBE1, ZC3H8, ZXDB

Column: mmc1.docx-1-GeneID_1
Caption: Multimedia component 1
Genes (34): ADORA2B, AREG, ATF3, BBS12, BLTP3A, BTG1, CDC42EP4, CREB5, E2F8, EEPD1, EFNA1, EPG5, ETS1, ETV5, GAS2L3, LONRF3, LURAP1L, MALT1, MAP1B, MITF, NCR3LG1, PALM2AKAP2, PEA15, POLR3C, SGMS1, SLC38A1, SLC7A1, SMTN, SYNM, TRIB3, USP43, WDR43, XBP1, ZCCHC24

Column: mmc1.docx-1-GeneID_2
Caption: Multimedia component 1
Genes (29): AARS1, ADAM17, AHDC1, ANKRD11, ARHGEF2, ARL4A, CASTOR2, CD55, DDX10, DDX21, EIF5, ERRFI1, FIGNL1, GCNT1, GPC4, GPR176, HDAC9, JRK, KANK2, KDM7A, LMTK3, MVK, NABP1, NAMPT, PAWR, PFKFB3, SPAG5, TES, TJP1
